Gene lists read by software from the paper's tables and supplementary files (Rummagene). Names were converted to human gene symbols, whatever the organism studied; row order is not kept.

Genes (8): CCL1 CCL20 CCL27 CCL28 CX3CL1 CXCL12 CXCL14 CXCL16
Column: fimmu-02-00033.nxml--Chemokine
Caption: chemokines have been detected by various methods in human skin tissue (listed in Table **1**)  Chemokine expression in human skinCCR8CCR4CCR6CCR10CXCR4UnknownCXCR6CX3CR1

Genes (7): CCR10 CCR4 CCR6 CCR8 CX3CR1 CXCR4 CXCR6
Column: fimmu-02-00033.nxml--Receptor
Caption: chemokines have been detected by various methods in human skin tissue (listed in Table **1**)  Chemokine expression in human skinCCR8CCR4CCR6CCR10CXCR4UnknownCXCR6CX3CR1

Paper: PMC3342080
